Paper: PMC9293741
Source: Rummagene, which extracts columns of genes from supplementary tables. Genes are given as human symbols even where the study used another organism, and not in the table's order.

Column: main.nxml--Gene
Caption: RT Reagent Kit (TaKaRa, Dalian, China). Oligonucleotide primers were adopted for quantitative real-time PCR (**Table 2**)  Real-time PCR primer sequencesSLC7A7SLC7A6SLC1A2aSLC1A3SLC1A5SLC6A14SLC6A19bSLC7A1SLC7A5SLC7A8SLC7A9SLC38A2SLC6A6SLC15A1atp1a1a.1atp1a1a.4CKTORS6K14E-BP1ATF4β-actin
Genes (15): ATF4, RORC, RPS6KB1, SLC15A1, SLC1A3, SLC1A5, SLC38A2, SLC6A14, SLC6A6, SLC7A1, SLC7A5, SLC7A6, SLC7A7, SLC7A8, SLC7A9

Column: mmc1.docx-0-Protein
Caption: Multimedia component 1
Genes (7): LAT2, SAT2, SLC1A2, SLC1A3, SLC1A5, SLC6A19, SLC7A6

Column: mmc1.docx-0-Gene
Caption: Multimedia component 1
Genes (13): SLC1A2, SLC1A3, SLC1A5, SLC38A2, SLC6A14, SLC6A19, SLC6A6, SLC7A1, SLC7A5, SLC7A6, SLC7A7, SLC7A8, SLC7A9

Column: mmc1.docx-1-Dependent_parameters
Caption: Multimedia component 1
Genes (8): SLC38A2, SLC6A14, SLC6A19, SLC7A1, SLC7A5, SLC7A6, SLC7A8, SLC7A9

Column: mmc1.docx-2-Dependent_parameters
Caption: Multimedia component 1
Genes (10): SLC15A1, SLC1A2, SLC38A2, SLC6A14, SLC6A6, SLC7A1, SLC7A5, SLC7A6, SLC7A8, SLC7A9
